Paper: PMC8536738
Gene lists read by software from the paper's tables and supplementary files (Rummagene). Names were converted to human gene symbols, whatever the organism studied; row order is not kept.

Column: 41408_2021_564_MOESM3_ESM.docx-0-Gene
Caption: (n = 139, 55%), intermediate (n = 83, 33%), and high (n = 30, 1**2**)  Supplementary table 2
Genes (8): NHP2, TINF2, RTEL1, TERT, NAF1, PARN, WRAP53, CTC1
